Paper: PMC6309402
Gene lists read by software from the paper's tables and supplementary files (Rummagene). Names were converted to human gene symbols, whatever the organism studied; row order is not kept.

Column: NIHMS969304-supplement-2.docx-2-Genes
Caption: GRCh37 genome in each database to curate the secreted proteins associated with prostate cancer (**Supplementary Table S1**)
Genes (20): EBNA1BP2, IL6, H2AX, TNFSF12, EDN1, XRCC5, PARP1, CENPA, HSPA1A, H1-2, MACROH2A2, CTHRC1, H2AZ1, RCC1, HDAC2, H2BC21, RPL23, MACROH2A1, HDAC1, FSTL3

Column: NIHMS969304-supplement-2.docx-4-Primers
Caption: GRCh37 genome in each database to curate the secreted proteins associated with prostate cancer (**Supplementary Table S1**)
Genes (35): PARP1, HDAC2, GSK3B, H3-3A, HSPA1A, IFNAR2, HRH1, HDAC1, XRCC5, TJP2, IL6, RAC1, RCC1, OCSTAMP, RAC2, ACTB, FSTL3, PTH1R, H1-2, RPL23, TRAP, TNFSF12, OSCAR, CENPA, H2BC21, H2AZ1, GAPDH, MACROH2A2, H2AX, ANXA2, EBNA1BP2, EDN1, CD44, CTHRC1, MACROH2A1
